Source: Rummagene, which extracts columns of genes from supplementary tables. Genes are given as human symbols even where the study used another organism, and not in the table's order.

Genes (16): CCL1, CCL2, CCL3, CCL4, CCL5, CCL7, CCL8, CXCL10, CXCL11, CXCL2, CXCL5, CXCL9, GAPDH, IL10, IL6, PPBP
Column: 18_2025_6068_MOESM1_ESM.docx-0-Gene_mouse

Paper: PMC12858695
